Paper: PMC10693532
Gene lists read by software from the paper's tables and supplementary files (Rummagene). Names were converted to human gene symbols, whatever the organism studied; row order is not kept.

Column: 10565_2023_9813_MOESM1_ESM.docx-0-Gene
Caption: HSP90AB1, were chosen to validate the microarray results. Eight genes (HIPK2, PPM1D, CDK1, Wee1, CK**S1**)  Supplementary file1 (DOCX 256 56KB)
Genes (12): CD82, CDK1, CDK7, CKS1B, CKS2, GAPDH, H2AC18, HIPK2, HSP90AA1, HSP90AB1, PPM1D, TP53

Column: 10565_2023_9813_MOESM1_ESM.docx-1-Symbol
Caption: HSP90AB1, were chosen to validate the microarray results. Eight genes (HIPK2, PPM1D, CDK1, Wee1, CK**S1**)  Supplementary file1 (DOCX 256 56KB)
Genes (363): AADAT, AASDHPPT, ABCD3, ABCF2, ABLIM1, ABRAXAS1, ACAD9, ACAT1, ACAT2, ACLY, ACOT7, ACSL4, ACTG1, ADAT1, ADRM1, AHSA1, AIF1, AIMP2, ALDH5A1, ANAPC5, ANXA2, APEH, APOLD1, AREL1, ARHGDIA, ARL10, ARRB2, ASCC1, ATIC, ATP5F1E, ATP5MF, B4GALNT1, BAG2, BAG3, BCAT2, BCL11A, BCL9, BIK, BIN2, BOLA3, BPHL, BST2, BZW2, C17orf75, C6orf62, CACYBP, CANX, CCDC59, CCNC, CCNH, CCT4, CCT6A, CCT8, CD52, CDC37, CDK7, CEP104, CEP63, CFAP68, CHAC2, CHST2, CHTF8, CLTA, CMAS, CMSS1, COPS5, CPSF3, CPT2, CSNK1E, CTNNA1, CYBC1, CYFIP2, CYRIB, DARS1, DBN1, DBNL, DCAF17, DDX21, DDX24, DDX50, DEDD, DEF8, DESI1, DFFA, DHCR7, DHX35, DIMT1, DNAJC2, DNAJC7, DNPEP, ECD, EEF1E1, EEFSEC, EHMT2, EIF2A, EIF2B1, EIF2B3, EIF2B4, EIF2S3, EIF3C, EIF3H, EIF3M, ELAC1, ELOVL6, ELP6, ESS2, EXOSC5, FABP5, FAM162A, FAM53B, FAM86B1, FANCF, FBL, FBXO9, FBXW2, FDFT1, FDPS, FKBP4, FKBP7, FRG1, FXN, GART, GBE1, GCSH, GEMIN4, GEMIN5, GEMIN6, GFUS, GLRX2, GMPPA, GNL2, GNL3, GRAP2, GSPT1, GSR, GTF2F2, GTF2H3, H3C1, HARS1, HEATR3, HMGCR, HMGCS1, HMOX2, HNRNPM, HOMER3, HPRT1, HS6ST1, HSP90AA1, HSP90AB1, HSPA4, HSPB1, IARS1, IDH1, IDI1, IFI16, IFRD1, IFT54, INSIG1, INTS3, IPO5, IVNS1ABP, JAGN1, KIAA1143, LAP3, LCP1, LGALS9B, LPCAT1, LRRC8D, LYAR, MANF, MAPKAP1, MARCKSL1, MATR3, MBOAT7, MCCC2, MCRIP2, MCRS1, ME2, MEN1, METAP1, METTL2B, METTL5, MIPEP, MKNK2, MLLT11, MOCS2, MPI, MPZL1, MREG, MRPL2, MRPL21, MRPL36, MRPS15, MRPS17, MRPS26, MRPS33, MRS2, MRTO4, MSMO1, MSTO1, MTMR4, MVD, MYD88, MZB1, NAA15, NAGA, NDUFA8, NDUFB4, NDUFC1, NINJ2, NKX2-5, NLN, NOLC1, NOP16, NSA2, NSMCE1, NUCLEOLIN, NUDT5, NUP42, NUTF2, OAZ1, ORC3, PABPC1, PAFAH1B3, PAPOLA, PCYOX1L, PCYT2, PDCD2L, PDSS1, PDXP, PEBP1, PECAM1, PFKP, PGD, PIK3AP1, PIK3R3, PIR, PLAA, PLOD1, PM20D2, PMPCA, POLR1E, POLR2L, POLR3G, PPID, PRDX1, PRIM1, PRKRA, PRMT1, PRMT5, PRORP, PRPF4, PRPF6, PRPS1, PRR3, PRX, PSMA1, PSMA5, PSMB7, PSMB8, PSMC4, PSMD1, PSMD11, PSMD14, PSMD2, PSMD3, PSME3IP1, PTDSS1, PTPN11, PWP1, RAB44, RIOX2, RNPS1, RPL34, RPS13, RPS25, RRP36, RRP7A, RRP9, RSL1D1, SCD, SEH1L, SEPTIN2, SETD9, SF3B3, SFXN4, SGF29, SH3BP2, SIAH2, SKA3, SLC19A1, SLC25A32, SLC38A5, SLC39A3, SLC4A11, SLC68A1, SLIRP, SMAGP, SMARCAL1, SMARCD1, SNRPA1, SNRPE, SNU13, SORD, SPRED2, SPRING1, SQLE, SRRD, SRSF3, ST13, STARD7, STIP1, SZRD1, TAB3, TAF12, TBCK, TCEA2, TCP1, TESPA1, TFB2M, TGFBRAP1, THAP7, THOC7, TIAL1, TMBIM4, TMEM169, TNFRSF8, TOMM22, TOMM40, TRIM25, TRIM59, TRMT1L, TTF1, TTLL12, TXNDC17, UBA1, UBA3, UBE2D4, UBE2N, UBL7, UBXN4, UCP2, UQCRH, URI1, USP5, USP9X, UTP18, VARS1, VASH2, VASP, VDAC1, VIPAS39, VPS18, VPS29, WASF1, WDR18, WDR46, WDR77, ZCCHC17, ZCRB1, ZNF337, ZNF639, ZNF672

Column: 10565_2023_9813_MOESM1_ESM.docx-2-Symbol
Caption: HSP90AB1, were chosen to validate the microarray results. Eight genes (HIPK2, PPM1D, CDK1, Wee1, CK**S1**)  Supplementary file1 (DOCX 256 56KB)
Genes (539): ABCA1, ABCA7, ABHD17B, ABHD2, ABITRAM, ACO2, ACVR1B, ADAM22, ADAMTS19, ALCAM, ANAPC10, ANKRD17, ANKRD42, ANKRD50, ANLN, AP1S2, AP3M2, APC, APMAP, ARCN1, ARHGAP35, ARHGAP5, ARHGEF39, ARID2, ARID4B, ARK2N, ARL2BP, ARRDC4, ASH1L, ASPM, ATAD2, ATAD5, ATF1, ATP13A3, ATP1B3, ATP5MG, ATP6V0C, ATXN7, AURKA, B2M, BARD1, BAZ1B, BAZ2B, BBS10, BCL2, BGLAP, BIRC6, BLCAP, BLZF1, BOD1L1, BPNT2, BRD10, BRD8, BRIP1, BRWD1, BSCL2, C10orf88, C3orf38, C6orf89, CAPRIN2, CASP3, CASP8AP2, CBFB, CCDC134, CCDC15, CCDC150, CCDC88A, CCNK, CCNL2, CD53, CD58, CD82, CDADC1, CDC14A, CDC25A, CDC25C, CDC27, CDC42BPA, CDC45, CDCA2, CDK1, CDK17, CDK5RAP2, CDK6, CDS2, CENATAC, CENPC, CENPM, CENPN, CEP135, CEP152, CEP295, CEP95, CHAF1A, CHD1, CHMP3, CHST11, CHTOP, CIT, CKAP2L, CKLF, CKS1B, CKS2, CLASP2, CLK4, CNOT1, CNTROB, COP1, COPS9, COX17, CPAP, CPT1A, CREB1, CREBRF, CREBZF, CRTC3, CTSC, CUL3, CUX1, CXCR4, CYP20A1, DAGLB, DAZAP1, DAZAP2, DBT, DCAF16, DCAF7, DCK, DCUN1D2, DEK, DERL1, DGKD, DGKH, DHFR, DHTKD1, DIAPH3, DLL1, DPP8, DPY19L1, DPY19L4, DPYD, DVL3, EDEM1, EEIG2, EIF1B, ELF4, ELK4, ELMO2, EMC1, EMC7, ERLIN1, ERP44, EVL, EXOG, EXOSC10, EYA1, FAM111A, FAM111B, FAM135A, FAM13B, FAM168B, FAM193A, FIGNL1, FNBP4, FNIP1, FOXK1, FRYL, GATD1, GGH, GINM1, GLG1, GOLGA7, GOLGB1, GOLPH3L, GOLT1B, GORAB, GPATCH1, GPATCH11, GPR183, GPSM2, GRK3, GSE1, GSK3B, GXYLT1, H1-0, H1-2, H1-4, H2AC13, H2AC14, H2AC21, H2AZ1, H2BC10, H2BC11, H2BC15, H2BC7, HACD2, HDGF, HECTD4, HERC3, HERC5, HES1, HEY1, HIPK2, HMGB2, HOOK3, HP1BP3, HROB, HUS1, ICAM2, IER3IP1, IGF1R, IL9R, ING5, INPP5D, INSIG2, IPMK, IRAK3, ITCH, ITGA5, ITGB3BP, ITM2A, ITM2B, ITPR2, ITSN2, IVD, JKAMP, KAT6B, KATNAL1, KCNIP3, KDM3A, KIF15, KIF18B, KIF5B, KIFC1, KLF12, KLHDC2, KMT2D, KYAT3, LAPTM5, LEMD3, LIMD1, LINS1, LMBRD1, LPCAT4, LRRC37B, LTN1, LYSMD3, MAD2L1, MAPKAPK2, MAPRE3, MARCHF6, MBD1, MBNL1, MBOAT1, MCFD2, MCL1, MCTP1, MED12, MED12L, MED13L, MED26, MEF2D, MELK, MGA, MGAT4A, MGME1, MGST2, MICOS10, MLXIP, MMS22L, MPC2, MPDU1, MPRIP, MRE11, MSL1, MT-ND5, MTCH1, MYO9A, N4BP2, NCAPH, NCOA3, NDE1, NEMP1, NFAT5, NFATC2, NHLRC2, NHLRC3, NNT, NOL4L, NOP10, NR2C1, NR2C2, NR3C1, NSD2, NSD3, PAN3, PAPOLG, PAXBP1, PBK, PBX3, PCMTD1, PDE12, PDK2, PGAP6, PHC1, PHC3, PHF19, PHF20, PHIP, PHLPP1, PHTF2, PIAS1, PIK3C2A, PLK4, PLP2, PNRC1, POGZ, POLDIP3, POLK, POMK, PPIE, PPM1D, PPP4R3A, PRCP, PRKAB2, PRKAR1A, PRNP, PRPSAP1, PSENEN, PSPC1, PTPRC, PXMP4, RAB11B, RAB14, RAB22A, RAB2B, RAB3GAP1, RAB8B, RAD23A, RAD51AP1, RANGRF, RAPGEF6, RASSF1, RBM4, RBM48, RC3H2, REL, RELL1, REST, REV3L, RFXAP, RICTOR, RNF121, RNF139, RPGR, RPL22, RPS16, RUMY2, RXRB, SACM1L, SAMTOR, SBNO1, SBNO2, SCAI, SCLT1, SCMH1, SDE2, SEC24A, SELENOS, SENP7, SERINC1, SETD1B, SETX, SFMBT2, SGMS1, SHLD1, SIK2, SKA1, SKA2, SLC12A2, SLC16A7, SLC25A14, SLC2A1, SLC30A1, SLC35A3, SLC35B2, SLC35F5, SLC35H1, SLC38A2, SLC3A2, SLC44A5, SLC6A9, SLC71A2, SLF1, SLF2, SLITRK6, SLK, SMARCC2, SMC1A, SOS2, SOX4, SP1, SP4, SPCS3, SPG11, SPPL2A, SPPL2B, SPTBN1, SPTLC1, SS18L2, SSH1, ST3GAL3, STAM, STIM1, STT3B, SUGP2, SUPT6H, SURF4, SYVN1, TACC1, TACC3, TAF1A, TAOK1, TASP1, TCTN2, TENT5A, TET2, TGFBR1, TGOLN2, THOC2, TK1, TM2D1, TM6SF1, TM9SF4, TMED10, TMED3, TMEM106B, TMEM123, TMEM131L, TMEM161B, TMEM41B, TMEM59, TMEM64, TMEM65, TMEM86B, TMEM87B, TMEM9B, TMUB2, TMX3, TNFAIP3, TNFAIP8, TNFRSF10C, TNFSF13B, TNPO3, TNRC6B, TOPBP1, TOR1AIP1, TRAM1, TRAPPC2, TRAPPC6B, TRAT1, TRIM56, TTC7B, TUT7, TXNL4A, TYMS, UBE2A, UBE2M, UBE2Z, UBR1, UBR2, UFM1, UFSP2, UHMK1, UMAD1, USE1, USP12, USP37, USPL1, UTRN, VAPB, VAT1, VCPKMT, VEZF1, VPS11, VPS45, VRK3, VTI1A, WASF2, WBP4, WDFY2, WDR19, WDR20, WDR33, WDR45B, WDR62, WDTC1, WEE1, WIPF2, WRN, XRN1, XYLT1, YBEY, YIPF3, YPEL1, ZBED11, ZBTB20, ZBTB33, ZBTB44, ZC3HAV1, ZC3HAV1L, ZDHHC20, ZFAND2B, ZFAND4, ZFC3H1, ZFP30, ZFP91, ZFX, ZFYVE16, ZGRF1, ZHX1, ZMIZ1, ZNF175, ZNF224, ZNF264, ZNF367, ZNF407, ZNF484, ZNF571, ZNF644, ZNF654, ZNF674, ZNF684, ZNF700, ZNF721, ZNF776, ZNF852, ZRANB2, ZWINT
